Paper: PMC9281963
Gene lists read by software from the paper's tables and supplementary files (Rummagene). Names were converted to human gene symbols, whatever the organism studied; row order is not kept.

Column: medi-100-e25264.nxml--Gene
Caption: This experiment detected 18 kinds of neoantigens (Table **6**)  Tumor neoantigens in this patient identified by whole-exome sequencingVHLZNF727PLAGL2OTUD6BARHGEF12
Genes (5): VHL OTUD6B PLAGL2 ZNF727 ARHGEF12
